Paper: PMC9843910
Gene lists read by software from the paper's tables and supplementary files (Rummagene). Names were converted to human gene symbols, whatever the organism studied; row order is not kept.

Column: 12859_2023_5137_MOESM1_ESM.xlsx-Supplementary_table1_Immunother-Immunotherapy_response_differential_genes
Caption: The two datasets GSE**1**  Additional file 1. Supplementary table 1. Immunotherapy response differential genes
Genes (157): ADAM8, ADAMTS19, ADRA1A, AHNAK2, ALOX5AP, ANO4, AQP9, ARHGAP40, ASTN1, ATP13A4, ATP2B3, B3GALT5, BCHE, BCL2A1, C19orf38, CA10, CADPS, CCL13, CCL2, CCL3, CCL3L3, CCL4, CCL4L1, CCL7, CCL8, CCR1, CCRL2, CD300A, CD69, CD8A, CD8B, CEACAM3, CEBPE, CLC, CLEC12A, CLEC4A, CLEC4D, CLEC4E, CMTM2, CR1, CR1L, CRLF2, CSF2RA, CSF3R, CST7, CTSW, CXCR1, CXCR2, CXCR4, DAB1, DHRS2, DLX5, DLX6, EFR3B, EVI2A, FCGR2B, FCGR3A, FCGR3B, FFAR2, FGR, FLG2, FPR1, FPR2, FSTL4, GCNT3, GDNF, GFI1, GNLY, GPC5, GPR84, GRIK3, GZMH, GZMK, HAP1, HCAR3, HCST, HIF3A, HKDC1, HLA-DQA1, HOXC5, HOXC8, HOXD1, IFNG, IGFBPL1, IL21, IL36G, ILDR2, ITGAD, ITGAX, KANK4, KCNB2, KIR2DL4, KLRC1, KLRC2, KLRC3, KLRC4, KLRC4-KLRK1, KLRD1, LAIR2, LAMA1, LCP2, LHX9, LILRA5, LINGO1, LRP2, MEFV, MMP12, MMP25, MNX1, MS4A15, MSR1, MYT1, NCF2, NCR1, NFE2, NKG7, NPY1R, OSM, PCSK9, PDE1C, PGLYRP1, PHACTR3, PIEZO2, PLA2G2D, PLEK, PLIN2, PPP1R1B, PRF1, PRODH, PROX1, PTPN22, PTPRZ1, RAD51AP2, RHBDL3, RIMBP2, SAMD5, SAMSN1, SBK1, SELL, SFRP1, SH2D1B, SLC11A1, SLC15A1, SLC24A2, SLC2A3, SLC38A3, SLC39A2, SLC39A5, SLITRK2, SPINK5, SPP1, SRGN, TNFSF8, UGT8, VNN2, XKR3, ZDHHC11B

Column: 12859_2023_5137_MOESM3_ESM.xlsx-Sheet1-Unnamed_4
Caption: extracted, suggesting that most of the differential genes are involved in immune-related pathways (Fig. **3**)  Additional file 3. Supplementary table 3. PPI MCODE components
Genes (27): ADAM8, CCL13, CCL4, CCR1, CD300A, CD8A, CD8B, CLEC12A, CLEC4D, CXCR1, CXCR2, CXCR4, FPR1, FPR2, GPR84, HCAR3, ITGAX, KLRC1, KLRC2, KLRC4, KLRC4-KLRK1, KLRD1, LCP2, NPY1R, PRF1, SLC11A1, SLC2A3
